Source: Rummagene, which extracts columns of genes from supplementary tables. Genes are given as human symbols even where the study used another organism, and not in the table's order.

Genes (727): EVA1A, RPL15, IFI6, FAM171B, SLC22A23, PROS1, MAML3, SERPINB8, BCAM, ANG, HJURP, PEG10, IFITM3, BKGD, BMERB1, FUS, TKTL1, STK31, ZNF112, CLYBL, ELF3, ATL3, CFAP300, SLC2A13, RAB39B, CYBA, YPEL2, NFATC2IP, ERBB3, SLC30A1, NF2, BTN3A2, PITPNC1, EIF2S1, F13A1, AGTRAP, RBM3, TRIM4, H3C2, ATP8A1, MCM10, LRPPRC, SLC16A9, CCPG1, CNTN1, UBE2L6, MKI67, METAP2, UBE3B, FUCA1, DDIT4L, UBIAD1, ARMC8, GHDC, COL1A1, PXDN, EDN1, SELENOP, RCOR3, IFITM2, C5, MYL12A, ANOS1, RTN1, COMMD5, OGFRL1, ALDH1L2, HSD17B10, STS, SPOCD1, NUPR1, SLC27A1, RHBDL2, RAB17, TAF9B, ZNF202, NEDD9, GDF15, S100A6, PTGES, PIGW, FAM114A1, AREG, JUP, FOSL1, SERPING1, NFE2, NICN1, HERC4, LAMA3, MAK16, RAB26, ASMTL, AASS, SLC2A12, AVEN, LANCL2, TYSND1, ANKRD34A, RHOBTB1, BCKDHB, PRMT6, NPNT, CTSB, DEPP1, MYLIP, ARL4D, COLGALT2, RAB11FIP4, YPEL3, WSB1, PIF1, SH3GL3, SLC46A3, HLA-DPA1, HOXA5, SPINK2, CCNL1, HLA-DQB1, TSPAN31, DTNA, MRPS6, SIRT4, HSD17B14, CACNA2D2, PRODH, TRIM38, ADRB2, ULBP2, SNX5, VANGL2, SLC22A4, RRAD, SPTLC1, REEP6, PPARA, BCLAF1, HNRNPD, HS1BP3, EID3, CYP39A1, CXCL6, GJB2, SH3PXD2B, CIRBP, HINT1, GSAP, RCN3, ANLN, TRIM2, RNF128, MEX3A, HNRNPA3, GNG2, WDR20, APBA1, CIP2A, FBXL13, LACTB2, NOG, S100A10, DNAJC12, SCARA5, BBS9, HLA-DMB, FAM76B, DMBT1, USH1C, CAVIN3, ETNPPL, CCNA2, SHOX2, ZBTB2, RPL28, CRABP2, SLC6A16, CYP26B1, SRSF3, SORBS1, ZNF114, MCTP2, HPCAL4, RRP7A, OAS1, CD99L2, CENPL, ERCC1, H3C10, LPGAT1, MBNL1, GNG7, ORC1, CEP19, DYNLRB1, CDC6, KCNK3, ZNF346, NKD2, WFDC2, SPP1, ARHGAP27, ADGRB2, FRY, NLE1, RNASE4, GTSE1, BNC1, RARRES1, COL14A1, SH2D5, NAPEPLD, MAP1LC3A, AQP3, PIGV, DPP7, MTHFD2L, SLC20A1, SKP2, KLF2, PGM2L1, COL8A2, TUT4, GATM, CTDSP2, LGALS3BP, UST, COL4A3, RBM12, VWA5A, COL5A2, HLA-DRB4, NID2, TKT, ARL2, CPE, RASSF4, EVI5L, ALPG, CENPN, CCNG2, ESRP2, SYNE4, L3MBTL1, PAIP2B, DDX18, FAM117B, VAMP4, DLX4, ITGA2, C3, CEMIP, LIPH, HEG1, TRPM4, PCMTD1, SH3BGRL2, PTGER4, SERPINI1, KLF6, MCOLN2, WWC3, EPOR, TMEFF1, ZKSCAN7, ENPP5, GADD45B, TAF5L, FJX1, SOCS3, SLC27A2, TAPT1, OLFML2A, HOXC6, SPC25, GPX2, N4BP2L1, HECTD3, SEPTIN8, ANXA2, EGR1, ENSA, SNN, ARMCX2, ENO3, CALCOCO1, PLCD3, MAFF, KLHDC1, SEMA4D, ARHGAP29, KCNH2, RTN2, MAOA, EHBP1L1, TGIF2, MB, NUB1, RNF213, TPPP, KIF23, MOXD1, GPATCH2L, ST6GALNAC3, JAKMIP1, PCYOX1L, MCTP1, LGSN, FERMT1, FBXL2, DDX50, FLRT3, AKR1C1, CCN2, MPPE1, IDS, THRB, SLC5A3, SLC1A3, NUP58, GSTM3, FERRY3, MTURN, DAP, LETM2, C14orf132, EIF3B, ANKRD29, NFKBIA, TXNDC16, DEPTOR, MACROD2, JUN, PGM5, RAD54B, NFKBIZ, MTUS1, THBS1, RBM14, SFTPB, KLHL28, NAV3, ESYT3, CDKN1C, MIMS2, KCNE3, KLF9, GALNT12, SLPI, EFCAB7, ZCCHC24, TBC1D8B, NFATC1, ZNF862, MAPRE3, IGFBP3, MYC, ZNF107, CC2D1B, HSD17B6, TTLL1, PBXIP1, EIF5, DAZAP2, GNAL, DOCK10, MAPDA, ATP8B3, ARID5B, PSMB9, PNPLA6, ID2, TGM2, SEMA6B, RHOV, RAB27A, FHIT, RND2, EMP1, ZNF165, DHFR, TMED4, PPM1K, TRIB2, ROR1, KCNK1, RPS15A, CEACAM6, CASTOR1, CORO2A, SPRY1, EFNB3, LCA5, RPL37, MCPH1, TM4SF1, CCL20, NATD1, LOX, DST, PSPC1, THAP2, PRKAA1, TBC1D1, TNNT1, MCL1, C1RL, TXNIP, TAGLN, PEAR1, LRRC59, ANKRD39, TP53INP2, PRRG4, FMO5, NR4A2, NOTCH3, KNL1, SRSF4, LAMP3, NAA25, TPM2, TMEM63C, ATXN1, TRA2B, GSTA4, LMBRD1, ZNF678, NTN4, POLR3C, MYBL2, TLE2, FBLN5, EBNA1BP2, PLK2, HDAC5, CCNE2, DUSP16, RPTOR, MAFK, NSUN7, HNRNPDL, LTBP1, SERP2, SYT1, ARSK, CSE1L, POGK, SPIDR, TNFRSF10D, TYW5, WDR1, HDAC9, RPL10, TCEA2, ACSM3, CENPI, FNIP1, PELO, SYT12, RAB31, RAD51AP1, FBXL16, SPAG16, MANBA, TNFSF10, MAML2, NFYA, DENND1A, TP53INP1, PLSCR4, CD40, RNF125, MCEE, GLMP, CNDP2, LCN2, KLHL7, CREM, ANAPC7, UCHL1, LY6K, PDGFD, TMEM45A, WDR4, TFPI, TMEM205, PKD1L2, BCL6, MRAS, PDE4DIP, MFAP2, SLAMF7, SLC16A10, CYP1A1, GFM1, EFHC2, USP15, CSGALNACT1, RPS20, SOX4, PTOV1, GRAMD2A, SH3BGR, SLC66A3, PLEKHH2, LTAP1, QPCT, FKBP7, UCP2, FRAT1, TMEM41B, DDIT4, SSPN, BFSP1, HLA-E, LXN, ANK2, PLLP, CD74, IVNS1ABP, PLCB1, MAST4, PDLIM2, YWHAH, S100A9, TBC1D17, PLEKHB1, NIPSNAP3B, CLRN3, GATA6, HTR1F, DNM3, SLC25A27, CTSO, CEBPD, IQGAP2, CAVIN2, EPC1, MRTO4, HOXD1, PLA2G4A, CRIP2, FRAT2, ABAT, ZNF396, MAP2, GRAMD1B, TFPI2, TLE6, ASS1, APOE, BTN2A2, APLP1, C17orf100, NLRP1, EPPK1, JADE1, DAB2, SMIM7, CHUK, MR1, MYO1D, KLB, C1S, CFHR4, PTP4A3, CBS, CD24, HLA-DMA, MTFR2, CXCL2, SLC25A45, COL4A4, LMBR1, MORN4, SLC6A3, KCNT2, RBMS3, FGFBP1, BTN3A3, SCNN1A, GPBP1, SLC6A12, F8, SYNGR3, GDPD1, GNG4, EXOSC6, ORAI2, SPINK4, SAMD5, MIB2, GRTP1, CA11, ABCC2, NIP7, FLNB, PDK4, NRG1, ING3, NECTIN2, IGFBP2, ZC3H6, TUBB2A, ARG2, EPAS1, ANKRD1, EREG, FRMD3, RPL31, ACAT2, DUSP6, ABCA8, SEC14L4, RC3H2, GEM, CHKA, ADAMTSL4, DBP, BBS12, YIF1B, SLC1A4, HAS3, CXCL8, TYMP, TNRC18, LYSMD1, VPS8, PML, ALDH6A1, LARP6, NPAS2, AKAP10, H2AX, ARHGEF28, DOCK8, DUS3L, STEAP2, IL31RA, WNT5A, SPINT1, TFDP1, SF1, CCNA1, LY9, GBP2, NOL4L, ISYNA1, TRIO, MMD, CADM4, RECK, C11orf24, ATOSA, SLC44A3, CREBRF, CLDN4, KLHL24, SNAP25, CHST6, GM2A, IRF6, PARVA, EFNA1, PCIF1, MAN1A1, LTBP3, HYAL1, CRYL1, LPP, PPID, PLD3, LMLN, SCFD1, RHOU, ZNF718, KREMEN1, CREB3L2, MKNK2, CIMAP1B, STEAP4, MXD4, SHFL, BICD1, VSIR, SLC17A5, SPTSSA, DTYMK, AURKB, HMGCS1, APOBEC3G, LGALS8, ALG9, TM2D1, TBC1D9, ELK4, TMEM61, JAK3, CLK1, RCAN2, SAMD9, IFITM1, LRP11, RAB9B, SAT1, FBXO16, BDH2, SMAD2, RBM11, LTBP4, FCMR, CALD1, PPIA, KNSTRN, AS3MT, SLC16A2, RBM33, HES1, SLC2A10, PBX1, SERPINB9, MLLT11, MEX3D, GSDMB, FCGRT, GPNMB, GKN2
Column: ncomms6909-s2.xls-Expression_values_01_03_10_V-S2-Symbol
Caption: Supplementary Dataset 1List of CD24-regulated genes identified by Affymetrix gene array analysis

Paper: PMC4300525
